Paper: PMC522873
Source: Rummagene, which extracts columns of genes from supplementary tables. Genes are given as human symbols even where the study used another organism, and not in the table's order.

Column: gb-2004-5-9-r66.nxml--Symbol
Caption: of our analysis is summarized in Figure 6a. Of the orthologous mouse-human pairs, 81% (58/7**2**)  Comparative analysis of predicted EREs in 22 human and mouse orthologous gene pairsALOX12BNRIP1GREB1ACP33F10SERPINE1CTSDOAZINPADI3UnknownJDP1NIF3L1SCN1BSTC2LORADCY9AHCYL1CISHHSPC111FLJ22269DNAJC1CDC42EP3
Genes (53): NFIA, NIF3L1, AFG3L2, RAPGEFL1, EPHA4, AHSA1, MKNK2, TPD52L1, CADM1, CRABP2, PLK2, STC2, SLC38A1, COXFA4L3, AMD1, ST6GAL1, CDC42EP3, DNAJC1, PPP1R15B, JAK1, SERPINE1, LMCD1, OLFM1, GALNT4, NOP16, PTGES, NDRG1, ALOX12B, CISH, FZD8, MPP3, PADI3, ARPP21, KCNG1, AZIN1, DGKZ, BRI3BP, PAFAH1B1, NOP56, UGGT1, AGAP2, FUT1, SIAH2, RFPL2, CTBS, CD7, HILPDA, ADCY9, SCN1B, CEP350, CYCS, CCNG2, THBS1

Column: gb-2004-5-9-r66.nxml--Gene_symbol
Genes (18): CDC42EP3, AHCYL1, AZIN1, STC2, SERPINE1, CTSD, NRIP1, SCN1B, F10, DNAJC1, SPG21, NIF3L1, NOP16, GREB1, ADCY9, PADI3, ALOX12B, CISH

Column: gb-2004-5-9-r66-s4.xls-E2ResponseTTESTp0_0522140_3-3Fo-Unnamed_50; gb-2004-5-9-r66-s4.xls-E2ResponseTTESTp0_0522140_3-3Fo-Unnamed_96
Caption: described in the article with UniGene cluster numbers from build 166 (Additional data file **4**)  Additional data file 4The complete list of all 387 estrogen-responsive genes described in the article with UniGene cluster numbers from build 166  Click here for additional data file
Genes (230): HILPDA, GUCY2C, CD69, PHB2, CXCL10, RBBP8, DKK1, AREG, DKC1, MAT2B, TPD52L1, CYTH2, FTH1, CA8, KCNMB3, BAMBI, DDX10, NLRP2, TOB1, RCL1, RAB5IF, KCNK15, THBS1, AGAP2, AMD1, BRI3BP, TLR7, CRABP2, FAM8A1, CEP350, ERBB4, MIA2, GLIPR1, SLC10A2, CISH, GRAP, TBX21, LMCD1, ATP2A2, ASAP1, CD7, GMPS, GOLGA4, HRC, GABRA3, ROS1, TP53INP2, TM7SF2, PTPRG, KIF20B, EPAS1, ZBTB11, ASS1, PMEL, CADM1, CA2, KCNG1, AFG3L2, HS3ST2, AHSA1, FRAT2, ADAM7, PTGES, HSPB8, CD8A, SLC1A5, B3GAT1, PSMB1, ABCA3, B4GALT1, IL6ST, H4C1, STC2, SPTLC2, BABAM2, DNAJC1, TAT, MMP15, MORC1, SLC38A4, UGGT1, KPNA4, CHRNA4, CRACD, SCN1B, ASB13, MATN1, SLC16A2, OLFM1, EFNA4, IRF1, DNAJA3, ARL3, MYBL1, RFPL2, DNAI1, SLC38A1, BMP1, INSL3, ARPP21, PRSS23, SCN4A, USP11, PRKCD, NFIA, PICALM, PLK2, MPHOSPH6, SLCO1C1, DAZ1, VSIG2, CYP1B1, DNAJB6, SIAH2, EIF4EBP1, HOXC13, NTN4, KYNU, CLDN3, ARL2BP, AHCYL1, DNMT3L, CAPN11, NRIP1, TSPAN7, GLRX3, STARD10, PPP2R3A, TACSTD2, CAPN3, NDRG1, TRPC1, TONSL, ORC1, CCNG2, CTSK, KLF3, BMP3, SLC15A2, TBX6, PDHB, POU1F1, RHOB, GPI, CH25H, NOP16, NBL1, EPHA4, SLC25A17, ELMO3, ST6GALNAC4, ADNP, ESPL1, NIF3L1, NOP56, WDR11, PRDM14, P4HA2, CTBS, SF3A2, TAF1C, SP2, RETN, AZIN1, MED12, CD164, RNF24, RAB26, JAK1, BMP7, PLGLB1, PCSK2, LBR, KRT13, KRT5, CERS2, DGKZ, GATM, H1-4, ERLIN2, CXCL12, PGR, KCNK5, MPP3, NME7, ST6GAL1, PLXDC1, KCNQ4, SLC1A2, CTSD, TSC22D3, ADCY9, STK17A, CTRL, VAMP3, ALOX12B, GALNT4, PAFAH1B1, LAMB1, SERPINE1, TXNIP, TLX1, F10, TRIP11, TRAPPC10, ADAMTS7, KCNA4, ATPAF2, CDC42EP3, IGFBP4, CDC7, SORBS2, REL, INPP4B, FUS, RGN, MYO1B, GREB1, CABP1, IER3, PDK4, ELOVL2, CDK14, LAMB2, UBA2, GPR12, LGALS4, KIF11, RTN2, MAN2C1

Column: gb-2004-5-9-r66-s4.xls-E2ResponseTTESTp0_0522140_3-3Fo-Unnamed_102
Genes (249): GPR12, SLC1A5, ASAP3, GLIPR1, NBL1, UBA2, INSL3, HILPDA, KLF3, SLC10A2, TBX6, CISH, KCNQ4, DKC1, RNF24, LAMB1, IER3, INPP4B, STARD10, MPP3, SLC38A1, TAT, ORC1, AZIN1, FZD8, MKNK2, CH25H, LBR, CDC7, ERBB4, SCN1B, PHB2, LYAR, PRKCD, MAT2B, KIF20B, CTSD, ASB13, RHOB, ADNP, ADCY9, CAPN3, NRIP1, CAPN11, ABCA3, MIA2, PPP1R15B, AFG3L2, GRAP, HSPB8, PDHB, HS3ST2, SP2, SCN4A, SLC1A2, POU1F1, CABP1, ARL3, PAFAH1B1, GOLGA4, FRAT2, DNAJC1, SLC15A2, CERS2, CDK14, GMPS, CDC42EP3, JAK1, KRT18, ZDHHC7, PTGES, PRSS23, TONSL, ATP2A2, TLX1, DNAJB6, CRABP2, ST6GAL1, AGAP2, RBBP8, CYCS, MPHOSPH6, KRT13, ARL2BP, ADAMTS7, STK17A, GPI, ESPL1, FUBP1, CTBS, CD8A, TAF1C, BAMBI, KRT5, MMP15, ASAP1, TBX21, VSIG2, SIAH2, TLR7, TACSTD2, TXNIP, PTPRG, MATN1, OR1Q1, NME7, CTRL, MED12, PLK2, GATM, PSMB1, DNMT3L, PDK4, GREB1, NFIA, IGFBP4, TRPC1, UGGT1, RFPL2, ATPAF2, DNAJA3, PADI3, MYO1B, MORC1, ERLIN2, A4GNT, TSPAN7, MAN2C1, OTUD6B, DKK1, CRACD, TM7SF2, CEP350, THBS1, HOXC13, AHSA1, BRI3BP, CCNG2, TP53INP2, FAM8A1, PCSK2, AP5M1, NT5E, SLC16A2, CHRNA4, SF3A2, CXCL10, ASS1, ESPN, PTTG1IP, SUN2, COXFA4L3, PGR, CD7, CTSK, VAMP3, ALOX12B, DNAI1, KPNA4, CXCL12, TRAPPC10, ROS1, ST6GALNAC4, CD164, CYTH2, LAMB2, IRF1, EPAS1, REL, KCNK15, SLCO1C1, GUCY2C, BMP7, PMEL, KYNU, FTH1, TPD52L1, MTFR1, EFNA4, IL6ST, B3GAT1, BMP3, OLFM1, LMCD1, GALNT4, RTN2, MYBL1, EIF4EBP1, TOB1, RETN, KIF11, GLRX3, BABAM2, B4GALT1, SORBS2, F10, CLDN3, DAZ1, SERPINE1, CA8, NDRG1, AREG, DGKZ, P4HA2, FOXD4, RAB26, HRC, KCNK5, RAPGEFL1, NLRP2, SLC25A17, CADM1, RCL1, TSC22D3, CA2, NIF3L1, BMP1, CYP1B1, WDR11, NOP56, RAB5IF, PLXDC1, USP11, PRDM14, DDX10, CD69, IL36B, PPP2R3A, EPHA4, H4C1, STC2, KCNG1, LYL1, ELMO3, NTN4, H1-4, ARPP21, AMD1, AHCYL1, TRIP11, PNKD, RGN, SLC38A4, GABRA3, LGALS4, ADAM7, SPTLC2, VWA7, NOP16
